Paper: PMC5820278
Gene lists read by software from the paper's tables and supplementary files (Rummagene). Names were converted to human gene symbols, whatever the organism studied; row order is not kept.

Column: 41467_2018_Article_3129.nxml--Chemokine_or_cytokine_receptor_analyzed
Caption: receptor expressions were not significantly different from the ones observed on HC basophils (Table **1**)  Basophil surface marker expression relative to SLE disease activityCD191CD192CD193CD194CD195CD196CD197CD181CD182CD184CD294CD164—T1/ST2
Genes (10): CCR1, CCR2, CCR3, CCR4, CCR5, CCR6, CCR7, CXCR1, CXCR2, CXCR4

Column: 41467_2018_Article_3129.nxml--CD
Genes (11): CCR1, CCR2, CCR3, CCR4, CCR5, CCR6, CCR7, CD164, CXCR1, CXCR4, PTGDR2
